Paper: PMC10739727
Source: Rummagene, which extracts columns of genes from supplementary tables. Genes are given as human symbols even where the study used another organism, and not in the table's order.

Column: 41598_2023_49757_MOESM2_ESM.xlsx-Chimeras_eCLIP-Overlapping_gene_name
Caption: Supplementary Table 2
Genes (1309): ANKRD17 MIGA1 NLGN4X KIAA1549L RASA2 RC3H1 ATXN7L1 ADGRB3 NOL11 GALNT17 WDR75 SORCS1 PPP6C MYLK3 NEFL DPP6 CAMSAP1 UBE3C ATP6V0A4 LPAR5 NCOR2 FBXL7 MRPL58 BCAS3 ISM1 OR2L13 AHCYL1 NAP1L1 RANBP3 PTPRM KLF13 ZXDC FAM162A COG6 USH2A FARS2 TTC7A CTNNA2 LONP1 DFFB USP8 SGCZ TGS1 STC2 UBN1 UAP1 CSTB CPEB3 MBOAT7 BCKDK TBCD TNRC18 VPS13B DOCK1 AGAP1 ADNP BCL2L2-PABPN1 MAPK14 BAHCC1 TRIM2 CELSR1 CHTF18 MIDN MTF1 PAICS SART1 CDH2 ARMC7 SH3GL1 ERI3 NUP153 CCNE1 DYNLL2 COX7A1 LPP PARVA INSIG2 RAMP1 MED10 SNX3 SCAF8 CUL3 KIF1C TMED2 CRKL BMS1 RYBP LRIG1 GLG1 MAP4 MATK KLHDC4 ARHGAP22 CDK16 MED21 CAPZA1 MT-CO2 IMPDH2 MCPH1 PRR5L NOP58 SF3B3 WNK2 ZFPM2 SIX3 SRSF5 TRIB1 DR1 GNAO1 ANTXR1 ING5 MRFAP1 TPGS2 PPP1R8 DNAJC18 ENAH PRDX3 GEMIN4 KCNQ5 TRRAP UBE2J2 KIFBP ODAD2 ALG12 FOXN3 SYNGAP1 TMEM9 GRN ZBTB7A EMC10 COPS7A SUCO PWWP2B MID1IP1 FOXP2 TRAPPC9 TTC3 ARHGAP28 RIOK3 HOMER1 ULK4 CATSPERT STK33 ANGEL1 SCARA3 MRRF N4BP2 CTNND1 TRIP10 ATAD3A EPB41L3 ACBD6 RPL8 RTN3 MT-ND5 CEP170B FBXL2 EBP SLC39A11 SEM1 ATF6 YBX3 TAOK2 IRF2BP2 ARFRP1 GNA11 RIOK1 CYB5R3 YTHDF1 CDC37 AFAP1 LRCH1 TFAP2D NSG2 RADIL GMPS TTF1 CNST PPME1 KANSL1 RFK FHIT PTPN13 OSR2 ANK3 RAB3IP GARNL3 AAAS SIGLEC15 DDX50 DGKI C12orf42 BRSK2 CNTNAP2 TRUB2 GPI TMED5 XIRP2 WDR45B TBC1D22A TARBP1 CCT6B CCNJL USP25 MYH9 DENND5A FSTL4 ADAMTS3 WWTR1 EPM2A CLDND1 SURF6 SLC20A1 RBFOX1 SET PDHX DSCAML1 IL22RA1 SKIDA1 MVB12B BICD2 CDH12 PDSS1 CPSF6 GABBR1 LUC7L3 FKBP5 APOLD1 PTPN4 DTNA PSD3 CYB561D1 FYN YBX1 CFAP46 NOX5 SCAF1 MARCKS TRPM4 MAP4K5 PXDNL PKD2 CCL16 LMNB2 L3MBTL3 SKA2 TRAPPC10 CRLF3 PLCH1 TSPAN1 SPECC1 PUM1 TRAP1 NAA50 NCKAP1 SNX29 HM13 SEC61G SETD3 CTXN1 DDX3X CDNF PTP4A3 SPAG9 SLC25A13 DEK IFT172 PIEZO1 ZBTB39 ZNF512B TNR CD81 VCL PRELP KLF12 HNRNPD SLC7A5 OGA LMBRD1 GOLIM4 AKT3 USP9Y POLR2A USB1 HMGA1 AURKB PTBP1 SUCLA2 ETV1 NCOA7 PRMT5 BPIFC DENR SLC39A7 ZNF317 ZNF638 LAMB2 CHLSN TMEM120B CHEK2 RGS20 SAMSN1 ADCY3 GPATCH8 EXOC2 UBB FGF14 MGRN1 ELOVL5 MT-ND1 TTLL2 KCNA10 DOCK2 GRM8 DDX5 TAX1BP1 MYL6 PSMD3 SLC6A8 HS3ST2 CCT6A FLNB OSBPL5 HDAC3 GMCL1 GPC6 PIK3C2A UBA2 EXOSC1 ARHGDIA DIS3L2 DHX15 MBNL1 DYNLT1 MICAL3 COL4A4 ATG7 PLEKHA7 DDX42 PLEKHB2 GSC DHX9 SPSB1 HPRT1 G3BP1 PAQR3 TMEM248 ARHGEF11 KDM5C TOP6BL ETV3 HGH1 ZNF589 KHSRP SHROOM4 TP53BP2 SPTBN1 GRB10 MKNK2 TFDP1 RHOT2 MARCKSL1 PRDM16 SNTG2 UTRN MED12L NUBPL CHD3 TLCD3A FBXL18 PGRMC2 MAFK PPP1R10 PKM CDC34 HMGCL ZNF778 SLC30A8 KIAA0513 TCF7L2 INSR MT-ND6 PRKAR1B TMA16 IRS4 P4HA1 ESR1 ANK2 CETP TMEM203 GRM7 WASHC4 PLXNB2 FAM120B WFS1 TBC1D14 GLO1 DYRK2 DCTN4 HSPA14 IREB2 NUCLEOLIN C22orf39 SPOCK3 UHMK1 KLHL14 ZHX3 HIPK3 EDA ZNF385D ASPM INF2 TOMM20 SH3KBP1 PPP2R1B NIN BABAM2 DHRS3 RAB22A NALCN CAPN15 SLIT2 YWHAE STX2 ANLN SESTD1 KIAA1217 GIGYF1 TTPAL RPL19 FAM13B NABP1 BTF3L4 MECOM RGMA AHCY SFT2D1 SFMBT2 C2orf76 GPSM1 NTN1 PNMA8A ATR SDK2 RAN EIF4G2 ATP5MC3 PRUNE1 LCOR AGRN SNRPC APRT FBXO6 DAG1 DLGAP4 ZFHX3 RBPMS ZNRF2 TRIM33 TOP2B SPI1 PPIL2 CACNA1D USP36 NARS1 PRPF8 PFKFB3 SNAP47 USP7 EYA4 MAPK1 SMIM35 ZNF569 HNRNPK RSBN1 NGEF ENO4 PKNOX2 SHARPIN IL2RB ZNF787 TMEM106C LRCH3 MT-ND2 ANKFN1 ZFHX4 LSG1 CRTC2 RPP25 H3C1 ZDHHC14 FLRT2 JARID2 VGLL4 SETD2 HNRNPA0 CLPTM1 KIAA1614 METAP2 HBS1L SNRPD2 MECP2 TASOR2 RBM28 ELAVL2 SDC3 ZNF736 MSI2 SLC35B4 DSCAM AGPAT5 KCTD12 MSL3 PARP1 ATAD2B CREB3L2 NSD1 SLCO2A1 POLE NUMA1 HOXD11 ANKRD11 BTG2 GATAD2A XIAP PPP1CC NOL8 HDLBP MAOB ASAP1 CLPTM1L NACC2 SLC29A2 SF1 SAFB TMEM163 WDR6 MPP4 PPM1K MAN2A1 KNL1 MACROD1 MMS19 RANBP1 TBC1D5 HIRIP3 SPIN3 SFT2D2 SDHC MGMT MEX3D SERBP1 LPAR1 HIPK2 AMPH BICD1 RALGAPB ZNF717 TANK RRAGD FIGN KDELR1 SRPRB DNAJC5 MIOS SCD5 UCK2 ANKS1B CNGB1 CCL24 BPTF MT-CYB MRS2 PCCA DNAJA2 GAPVD1 IPO9 PTPRE SH3RF3 NR2F1 UQCC5 RPS6 NDEL1 ACSS3 MAP3K9 ASPHD2 ZNF503 KLHL29 SLC60A1 TBC1D1 ARHGEF4 AFDN TMEM232 TTI1 ZBTB18 DENND1A PDE6A SRPK2 PPP1R12B DISC1 SGIP1 PIAS4 VAPB TMPO MATR3 PKIB CDC25A PTPRG NKAIN3 SNRPA TMEM178B RBPJ SYT14 TSHZ2 TSR1 LRP1B REEP4 GLI3 PYGO2 WDR72 AKAP17A NEK6 SLC7A1 MYSM1 PMPCB FN3KRP ILF3 TMTC3 ATP6V1A ICMT KLHL13 EIF1AX HNRNPU SLC19A1 AMOT SLC8A3 DCLK2 SSU72 MT-ATP6 R3HDM4 PLD5 WWC2 BASP1 NF1 APTX JAM2 FARSB ARSG ZIC2 WDFY3 PSMA4 SSBP1 MDH2 COL18A1 ZRANB1 GPAT3 HEATR1 ATXN1 P3H4 PPP6R2 PTK7 ADRM1 EVA1C BCR LRRC59 GALNTL6 PLSCR1 LRPPRC PPP1R15A PBRM1 AGO1 GAA ENO1 PGM5 RAB5B RFC3 SEMA4D ANKRD12 RCC2 BRF1 ERLIN1 FUS DDX17 ACTR1A MYCBP2 TRA2B ADGRF1 PARD3B CTNNA1 SPAG16 NFIC GTF2IRD1 THOC2 ARHGEF16 NUFIP2 NDUFA10 CPNE4 TASOR RCHY1 UBE3A RYR2 SHANK2 MYC AARS1 CACNA1C GOLM1 NDFIP1 RBBP7 ACTR3B EPB41L2 UBR7 PLCL1 SPTLC3 DPYSL5 IVNS1ABP SRRM2 C6orf62 PLEKHA5 CHKA MID1 PPP2R3A COL13A1 WDR44 BRWD1 PIGN RILPL1 HOOK2 CHST11 NDUFA12 PTPN12 CCNL2 FOXN4 ZBTB47 DIS3 BBS9 H3-3B U2SURP AUTS2 RSRP1 NOCT TMLHE EHMT1 GALNT7 KIAA0825 CA10 TENT4A CTNND2 KPNB1 TSPAN4 MPHOSPH9 ACVR2B EXOC6B RPS9 HNRNPA2B1 ZNF704 PSMD4 NPM1 EIF4G3 STYXL1 E2F3 LMF1 GNG7 H4C8 TRPC5 DMD PFN1 PCNX1 WDR43 FXR1 STK11 ZNFX1 ZER1 TRERF1 DNTTIP2 PTPRF FGF13 TBX4 EXO1 TMED4 RUFY2 JPT2 H2AC20 GRAMD1B COA5 NOLC1 COPB1 ZHX2 JAK1 PANK2 DHX37 KCNJ6 AGFG1 HUWE1 PACS2 NGB ALG14 SLC9A6 MT-ND3 SP1 STXBP5 TRPC6 CDC45 THNSL2 OTUD7A MMS22L PABPC1 GFOD1 PHF2 ARHGAP24 ADAT2 SFPQ SRSF4 SLC25A28 SLC10A1 HK1 EIF5B CDK5RAP2 SLC35F2 NUCKS1 CUL5 PLCG1 DLX2 ACTB CNBD2 WNK1 HECTD4 CALD1 EPDR1 MT-ND4L MT-CO3 EEF2 ARHGEF9 GLS SPIDR RPTOR POLR1C NUP160 ANKRD52 DOCK9 CCNI UBE2O MDN1 TRABD PPP6R3 SUGP2 SAMD11 MRPL3 SGMS1 ZFAND3 KIF22 DDX3Y CHD8 MAPK9 NAV2 H1-4 USP22 PDE1C AP5M1 ATXN2 BCL2L12 FUT8 MAP1A ZNRF3 UBE4B GALNT13 LAMA5 TLE4 TNIK IPO5 MCMBP CCNT1 RAB34 NTNG1 PRKCZ SLAIN2 TOP2A MEGF11 HDAC4 TRAF4 UHRF2 RPL3 ACAT2 EIF1 DOCK11 USPL1 TRMT11 CNOT6 PLEC OLFM1 BCOR PIP4K2B FAM204A ZNF213 STK10 DLGAP2 PRXL2A ADGRL3 MT-ATP8 PBXIP1 TBXA2R THRB PSIP1 CNOT1 TRABD2B PNPLA1 MAPRE3 MCM5 MCOLN2 KPNA2 CTBP2 ZNF24 NAF1 CSNK1G2 AKT2 ANP32A C11orf58 C16orf95 ZNF703 PHYKPL SLIT3 RABGGTB SUPT3H CNNM4 EML1 KLF3 EML6 WBP1L CTNNB1 AOPEP DSTYK EFNA5 FTO MTCL2 CMPK1 TMEM123 PLBD2 ASTN2 MIB1 ZNF621 HSP90AA1 KDM4B PCSK6 CACNA1A CMC1 MAD1L1 HTR7 SCD EIF4EBP2 FBXO3 EPG5 REV3L CARMIL3 GALM UBE2Q2 PABIR2 CCDC171 TBCA TXN KHDC4 ADGRA3 PNN CCNG2 LHFPL2 FRMD3 HMCN2 MAML2 EPRS1 XXYLT1 ARFGEF1 NRG3 VPS16 RNF41 TSEN54 GATA2 CNTRL CASP2 ZC3H3 MICU2 RAD23B GADD45GIP1 PPP1R12C B4GALNT4 PTPRS CDK13 ASB1 SLC12A2 ESYT2 CTR9 CPQ MSH3 GNGT1 DYNC1H1 CFAP47 STAMBP COL22A1 TRAK1 KDM6A PSME3 IFIH1 TACC3 HS6ST2 H2AC6 AOAH HNRNPA3 HMGCS1 GNAS CCDC88A ATXN7 DIDO1 GAB2 MOB1A MAP1LC3C PDE9A ZNF652 HSPD1 TOM1 LARP1 APBB2 MAP3K4 WWOX PAFAH1B2 HNRNPUL1 NLRP4 ROBO1 SLC26A2 EXOSC2 TPD52L2 DAZAP1 CANX USP10 TRAPPC12 TRMT2A NOS1 GPHRA PALD1 TRIM28 GALNT8 SRRM1 SERTAD3 CDV3 RASSF3 LRBA PLD3 KDM2A INTS7 KHDRBS2 ZNF207 YIPF5 PGAP6 DIAPH1 PRKDC CAMTA1 HERPUD2 RPL36 ATP6V0E1 MDM2 DCAF4 ST3GAL4 ST6GALNAC5 RUNX1 MAML1 H2BC5 HP1BP3 OGT ELOA CSDE1 EPN2 RRAGA IARS1 PKN3 UBR3 SPEN KIF3B PSAT1 MYH7B MBD3 RASA3 SMC1A KIF21A ARPC5L SLF1 CHCHD10 EXT1 ARHGAP39 PFKL RPS12 ERC2 DHRSX CLTC RPL14 PRKAR1A ATP6V0A1 LIN9 PPP1R14C RBM3 FHIP2A PRCC NEXMIF MTMR4 ADAMTS17 CENPK WDR4 SORBS1 ATP5F1B POM121 PTPRT NKX2-5 APLP2 DYTN SUN1 CDH13 LBR CD2AP CNBP SH3BGRL H2AC11 GAK CRK HCFC1 ZZEF1 LGR4 ZNF267 SLC16A14 ACACA SOD2 RPL38 MDFIC ABCB1 TNIP2 KANK4 ERBIN DDX21 PABPC4 PKMYT1 LSS IGF2BP1 CACNG8 GMDS ENSA FAF2 SLC35F3 KPNA3 SMYD3 PHTF1 SPPL2B ADAR CCP110 ABLIM2 RPL11 RARG MTR FOXF1 TPCN1 NAALADL2 BLMH CAMSAP3 DDI2 NASP H2BC12 ADK YLPM1 FANCM VWA8 ZBTB35 HEATR5B ICE1 CENPM SLC16A2 COQ8A CAPN10 CBLB H1-2 FAM219A UCKL1 MEGF6 SAMD4B ZDHHC17 P2RX7 CWC22 MYLIP AHDC1 CD99 AAGAB CSTF1 TUBB DPP4 TMEM242 LRMDA NACC1 CRACD AKAP6 TIMP2 MEAK7 FCHO2 ACADM TNRC6A RSF1 DYNC2I2 PALB2 ASMTL SLC10A7 RREB1 VPS53 GRTP1 METTL8 WWC3 TNRC6B LIG1 FMR1 NCAPG2 SPART HSBP1L1 PTPRQ TMEM132D STK39 CELF2 TRAF7 HTATSF1 PARN MT-CO1 NDUFB6 RBFOX2 TAF5L GSK3B RPLP1 ABHD18 SDK1 CADPS2 VMA21 DOK5 RPS20 BRD9 IQCJ-SCHIP1 CEP170 MBNL2 RAB11FIP5 VEZT RHOB HNRNPF FUBP1 OGDH USP39 CKAP2 SLC38A1 MAP2K4 XPO6 ZFYVE26 INPPL1 MYBL2 RPS13 KBTBD8 TAB1 ACVR1 TSC22D1 ULK2 ABCB11 DYNC2H1 GSDME AKAP13 IFT122 IKBKB NOP56 CALR STXBP6 LMAN2L SCN7A SMG7 MAT2A RFLNA METTL15 ELFN1 IGSF9B CDIP1 ARHGAP10 CLK1 CNOT9 MT-ND4 CBX6 DEGS1 HELZ RGS7 C1QTNF6 ARID1A HSPA5 PAFAH1B1 CDK2AP2 GSE1 RETREG1 PSMB3 PLEKHN1 TNFRSF12A XPOT ACSF3 CCDC57 CBX3 DAB2IP ZSCAN23 CACNA2D3 BIRC6 AHNAK AMFR HSPA9 ELP3 SRM PRMT2IP DCAKD CARM1 KIAA1549 RETREG3

Column: 41598_2023_49757_MOESM2_ESM.xlsx-High_Confidence_Only-Overlapping_gene_name
Caption: Supplementary Table 2
Genes (593): SLC39A7 GABBR1 DNTTIP2 GALNT13 MT-ND5 AGPAT5 BPTF IRS4 DEGS1 UBE2O GAK TIMP2 SKA2 TTF1 TNFRSF12A TMEM120B SRSF5 HSPA5 MDH2 MAP3K9 MT-ND4L ING5 TRABD ADCY3 ZBTB18 CD99 HUWE1 YBX3 H3C1 TRUB2 TAX1BP1 RILPL1 NDFIP1 COL18A1 H3-3B PPP1R8 MAT2A ATR CAMTA1 PTP4A3 SIX3 USP10 DLX2 RPL19 PTPRF DPYSL5 ARHGDIA CYB5R3 SLC26A2 HNRNPK TPD52L2 HMGA1 PTPN12 CLTC DHX9 CHCHD10 SMC1A INSR N4BP2 JARID2 SNAP47 CTNND2 HTATSF1 TRABD2B PNMA8A SERTAD3 IMPDH2 GAA NOP58 SKIDA1 DDX3X XPOT EVA1C PRMT5 CDH2 SNRPA HSP90AA1 ZNF267 KIAA0513 BCAS3 PTBP1 MEX3D LAMB2 PALB2 TSR1 NCKAP1 USP8 PDSS1 NUP160 TENT4A MAD1L1 CBX6 CDIP1 FMR1 SSBP1 CAPN15 RFK APTX KIF3B SPEN SRM IPO5 CCNT1 EXT1 PSMD4 GOLM1 DIDO1 SETD3 EXO1 ROBO1 DAB2IP WBP1L PUM1 ARMC7 USP36 MT-ATP6 DAG1 TLE4 SLC19A1 PIEZO1 SLIT2 OSBPL5 ZNF589 ADGRA3 CYB561D1 AARS1 ACACA KIAA1549L BICD2 TFDP1 ZNF621 GATAD2A PLEKHB2 RGS20 TNRC6B AHNAK ILF3 MT-CYB ZNF207 IARS1 TXN XIAP UBE3A PPP2R1B RASSF3 PPP1R15A UBE3C HS6ST2 PSAT1 PRR5L H2BC5 CD81 MCOLN2 PRKAR1A ACADM ZNF703 TMED4 B4GALNT4 ZNRF2 CRKL AFDN SH3RF3 POLR1C CTXN1 FTO GNGT1 ZER1 BTF3L4 SNRPD2 PACS2 SDK2 JAK1 CANX AAGAB ADAR AKT3 PABPC1 YTHDF1 PBXIP1 CSTB H2BC12 MIB1 PNN ARFGEF1 NGB WDR75 SURF6 RPLP1 NACC1 NUBPL COPS7A JPT2 SEM1 POM121 MT-ND4 L3MBTL3 TSEN54 PTK7 ERLIN1 HIPK3 HDLBP FAF2 ENSA CCNL2 IGSF9B DENND5A SNX3 SPART UCK2 NOLC1 CCNG2 EIF1 DDX17 ATXN7 NAF1 WDR4 ADNP NOL8 AGAP1 RAD23B MEGF11 ATP6V1A RBFOX2 RPL11 PLSCR1 MYLIP NUCLEOLIN HNRNPD ZSCAN23 MT-CO1 TMA16 SUCO VMA21 CNOT9 PGRMC2 METTL15 EXOSC1 SLC29A2 SSU72 MYBL2 DSTYK RHOB ESYT2 MAP3K4 PKD2 DAZAP1 DDX50 WDR6 HECTD4 H4C8 THOC2 CKAP2 BRWD1 TMEM248 PGAP6 G3BP1 WWOX GRTP1 PBRM1 HBS1L SFPQ DIAPH1 MT-ATP8 H2AC11 CALR KIAA1217 RSBN1 RRAGA OGDH RBBP7 HSPA14 SDC3 ANKRD12 HPRT1 ACVR2B TAOK2 CCNI INTS7 ASMTL RBM3 KANSL1 PARP1 TMEM106C RCC2 SOD2 MBNL1 FAM13B USP25 PPP6R2 NFIC GOLIM4 AMOT SLC7A1 RPTOR RASA2 MMS22L TTLL2 LRBA BBS9 ZNF317 ZIC2 ZNF717 NF1 AGFG1 NDUFB6 TRAPPC12 PFN1 CDH13 SH3GL1 BRSK2 HDAC3 GSE1 DNAJC5 WDR45B FOXF1 IFT172 FYN TBC1D14 ATP5F1B CNOT1 TTPAL GMPS NABP1 FAM162A SF3B3 KHSRP SNRPC PIK3C2A ZBTB7A RIOK1 CDK13 TLCD3A EEF2 MAP4K5 LMNB2 EIF1AX CARM1 NAP1L1 KCTD12 NEFL MYL6 PIP4K2B MT-ND6 KPNB1 KIF1C CDC25A TRRAP BCOR EIF4G2 MRRF HM13 XPO6 MRFAP1 HNRNPF PRPF8 ANKRD17 CENPK KIAA1549 TRMT2A KDELR1 SLC12A2 AHDC1 SLC7A5 DYRK2 PABPC4 SLC20A1 PRMT2IP PAICS KLHL13 SPTBN1 TRAK1 MKNK2 MYCBP2 E2F3 RBFOX1 LMF1 WNK2 MT-CO2 NKX2-5 PKN3 ZBTB39 USP22 SMG7 PAFAH1B2 INF2 AHCY SP1 USP7 TRAP1 CREB3L2 MAFK MT-CO3 MT-ND1 SRRM2 GEMIN4 TARBP1 MMS19 TRIM28 CDC34 SHARPIN IREB2 RABGGTB CPSF6 CSNK1G2 MRS2 MEGF6 NASP BRD9 R3HDM4 ASB1 YIPF5 HNRNPA0 HEATR1 PIAS4 ARID1A POLE ZNF778 UHMK1 CAPZA1 CUL3 HIPK2 LUC7L3 HNRNPUL1 ZHX3 PKM ZNF512B RPS12 AURKB H2AC6 WFS1 GIGYF1 ACVR1 OGT PAQR3 MACROD1 RPL38 ANP32A PSMD3 CLPTM1 IVNS1ABP PSMA4 KPNA3 SLAIN2 CLPTM1L MAP4 HCFC1 C6orf62 MED21 TRA2B PRDX3 MID1IP1 PPM1K APRT MIDN LRP1B ATAD2B SETD2 TP53BP2 SERBP1 RAB5B KIFBP COL13A1 DCTN4 ASPM GLO1 DR1 RANBP1 RREB1 FN3KRP NDUFA10 RPS13 CLDND1 RPL36 SF1 MECP2 ELP3 RPL3 ACAT2 GRN NPM1 MYC MT-ND2 MDM2 KHDC4 PPIL2 KIF22 COPB1 ZNF24 ACTR1A GLG1 NUFIP2 BTG2 VAPB MARCKSL1 TBC1D22A MT-ND3 LONP1 UBB GAPVD1 DYNC2I2 YWHAE PKMYT1 MOB1A PPP1R12C UAP1 YLPM1 DDX21 FHIP2A BMS1 USPL1 ZNFX1 DYNC1H1 COG6 EXOC6B ADRM1 TASOR2 ZZEF1 REV3L ENAH ZNF652 GPI RUFY2 MED10 MTCL2 CTNNB1 EML6 FBXO3 ZBTB47 CAPN10 ETV3 KPNA2 FUS PPP1CC SRRM1 CD2AP ZFYVE26 MBD3 MIOS SCD SLC35B4 IRF2BP2 KDM2A AUTS2 H1-4 FOXN3 RGMA RAN PRKAR1B IL2RB WDR43 PTPN13 ZNF503 BCL2L12 PSIP1 PSD3 CHD8 ACBD6 NOP56 TOP2A NLRP4 EIF4EBP2 TRAF4 REEP4 ZNF213 H2AC20 HMGCS1 ZFAND3 CHTF18 HNRNPA3 YBX1 H1-2 TMPO PRUNE1 TUBB SLC25A28 ATP6V0E1 IPO9 LRRC59 PANK2 PDE9A FAM219A GFOD1 BCKDK HNRNPA2B1 SFT2D2 NUP153 ENO1 NACC2 PLD3 STAMBP AOPEP KBTBD8 LBR

Column: 41598_2023_49757_MOESM2_ESM.xlsx-High_Confidence_Enriched-Overlapping_gene_name
Caption: Supplementary Table 2
Genes (314): PRMT5 H3C1 PARP1 ILF3 MT-CYB EEF2 FUS PABPC4 WBP1L RREB1 RBBP7 PPP1R15A SDK2 APTX JARID2 ACVR2B FAM162A VAPB RPTOR ENO1 H2AC6 MT-ND4L ZNF703 PLEKHB2 CBX6 MOB1A ZFAND3 RANBP1 FHIP2A SLC20A1 GOLIM4 NOL8 HNRNPA2B1 CDH2 MYBL2 ARMC7 B4GALNT4 LAMB2 C6orf62 WDR75 TIMP2 SETD3 HSPA14 EXT1 MAT2A AURKB TMEM120B IRS4 TMEM248 CAPN10 RAN PUM1 H1-2 MAFK SKA2 PTPRF SUCO PTPN13 SF1 RHOB CDC25A SETD2 ELP3 H1-4 DDX3X ADCY3 CYB5R3 GOLM1 TSEN54 PPP2R1B HSP90AA1 H3-3B H2BC5 NUCLEOLIN WDR45B TRAPPC12 CAPN15 SMC1A RPS12 SPEN TARBP1 SRM SNRPD2 ZFYVE26 HNRNPUL1 TNRC6B UHMK1 DHX9 EIF4EBP2 BCOR IARS1 TUBB PBRM1 TRUB2 FOXF1 HEATR1 PACS2 WDR6 FN3KRP PPP1CC ATP5F1B SRRM2 MT-ND4 FOXN3 MT-ND2 SCD R3HDM4 DAZAP1 PKMYT1 BRSK2 APRT KPNA2 SLC12A2 AGPAT5 NUFIP2 ZNF317 HSPA5 ZNF621 TENT4A BTG2 ATP6V1A AKT3 ZIC2 RPS13 N4BP2 DNAJC5 MT-ATP8 BCKDK DPYSL5 YWHAE TBC1D22A TP53BP2 MDH2 YBX3 SHARPIN NOP58 DIAPH1 ATXN7 NUP160 CCNT1 TLE4 ADGRA3 TTPAL USP25 PSMA4 GSE1 PALB2 USP8 AAGAB NPM1 MEX3D DLX2 ETV3 ATP6V0E1 GEMIN4 ZHX3 PPIL2 ACACA ADNP EIF1 SLC7A5 ERLIN1 DAG1 G3BP1 MT-ND5 ZNFX1 KPNA3 MKNK2 GPI MBD3 KANSL1 MT-CO1 BICD2 ANKRD17 BCAS3 ACAT2 HCFC1 PSIP1 UBB PTPN12 BCL2L12 YBX1 TBC1D14 AGFG1 SH3GL1 PPP6R2 SMG7 PPP1R8 MT-ND3 PPM1K ROBO1 GLG1 SEM1 YTHDF1 KIFBP PIAS4 SNRPA MT-ND6 UBE3C MRFAP1 SRSF5 SNRPC CTXN1 PIP4K2B MT-CO3 CLDND1 CSTB MYC ZNF267 PRPF8 HNRNPA0 MED10 NUP153 MT-CO2 HDLBP RAB5B SSU72 NACC2 KCTD12 TRABD ASMTL CD99 SLIT2 H2AC11 ESYT2 HTATSF1 PBXIP1 CENPK SLC29A2 ZBTB47 NKX2-5 WDR4 USP7 TAOK2 CLTC H2BC12 EML6 RGS20 GIGYF1 TAX1BP1 FMR1 LBR HM13 TLCD3A H2AC20 GRN DYNC2I2 TRA2B DNTTIP2 HUWE1 USP10 HNRNPD USPL1 PKM CCNL2 TMEM106C PGRMC2 PAICS RPL3 EIF4G2 MAD1L1 CD81 CNOT1 ADAR SLC35B4 KIF1C CALR PTK7 COPB1 SNX3 PRMT2IP PKN3 CKAP2 CAPZA1 CTNNB1 PRDX3 PRKAR1A GALNT13 ZNF589 ARHGDIA SP1 ZBTB18 AUTS2 REV3L TPD52L2 TASOR2 FTO HNRNPK NACC1 ZBTB39 MT-ND1 CHTF18 CDC34 DYNC1H1 MT-ATP6 TXN LMNB2 COPS7A HS6ST2 RIOK1 OSBPL5 WWOX BPTF IGSF9B MMS19 LUC7L3 CLPTM1L RPL19 SKIDA1 HMGA1 KHSRP PGAP6 SOD2 ANKRD12

Column: 41598_2023_49757_MOESM2_ESM.xlsx-High_Confidence_Not_Enriched-Overlapping_gene_name
Caption: Supplementary Table 2
Genes (339): PSMD4 CYB561D1 KDM2A ZNF503 GIGYF1 KCTD12 MIB1 H2BC5 ASMTL PKM AHCY COL13A1 KDELR1 LRRC59 POM121 HBS1L COL18A1 RASA2 XPOT TMED4 GABBR1 SLC39A7 ZIC2 PAQR3 RASSF3 NDUFB6 ENAH PANK2 ACVR1 YIPF5 REEP4 PIEZO1 NUBPL ZBTB7A DHX9 GNGT1 KPNB1 DCTN4 RGMA WDR6 PDE9A ZNF652 KLHL13 METTL15 CDC25A ZNF267 CD2AP TRAP1 MRRF ARID1A CBX6 IFT172 VAPB MEGF6 MED21 NCKAP1 CREB3L2 IRF2BP2 TTF1 JAK1 EXOC6B SF3B3 POLR1C RPLP1 NGB TMA16 FYN HNRNPA3 PPP1CC MID1IP1 RRAGA CRKL NLRP4 MYL6 USP22 LRBA UAP1 CARM1 RBFOX1 IPO9 ADRM1 HIPK2 FBXO3 YLPM1 AOPEP MMS22L H1-2 THOC2 GAA MIDN WFS1 ZNF207 CNOT9 MECP2 PSD3 ATR DAB2IP RPL38 RCC2 RPL36 ZNFX1 ASB1 DDX50 JPT2 BBS9 RUFY2 MIOS NAP1L1 LRP1B MCOLN2 KIAA1217 CCNG2 PARP1 CAPN15 CANX DDX21 WDR43 KBTBD8 MT-ND4L MEGF11 TRAF4 MT-ATP6 MAP4 MRS2 FAM219A FAF2 IREB2 SLC7A1 E2F3 DAZAP1 ZFAND3 USP36 CLPTM1 SPTBN1 PABPC1 TRAK1 MYLIP MT-CO2 CHCHD10 UBE3A SLC26A2 AMOT MTCL2 TLE4 INSR KIF22 SDC3 MT-ND2 AFDN TRMT2A GSE1 PNN EIF1AX AHDC1 ZNF717 NAF1 OGT PLSCR1 KPNA2 MT-ND1 ZER1 XPO6 AGFG1 ZNF213 KIAA1549 MBNL1 MT-ND3 UBE2O AARS1 PRKAR1B ACBD6 NOP56 XIAP RAD23B NDUFA10 SH3RF3 EXOSC1 TRIM28 SIX3 LONP1 DDX17 GATAD2A ANP32A TUBB TFDP1 ZNF703 ZSCAN23 UCK2 SNAP47 BMS1 DYRK2 MARCKSL1 NASP GAK TTLL2 SFT2D2 MAD1L1 IMPDH2 SURF6 HPRT1 NEFL RPTOR ASPM PRUNE1 STAMBP COG6 TOP2A SPART ARFGEF1 REV3L CSNK1G2 MACROD1 SERTAD3 ZNF512B PIAS4 FAM13B HMGCS1 HIPK3 TRRAP SLAIN2 CUL3 GLO1 SLC19A1 DENND5A POLE MYCBP2 TRABD2B HNRNPK EXO1 PTBP1 DSTYK PKD2 IVNS1ABP NDFIP1 HNRNPUL1 CAMTA1 TMPO RBFOX2 GAPVD1 SMC1A HSPA5 CCNI PLD3 NOLC1 SSBP1 ACADM IPO5 PPP1R12C PTPRF EVA1C MT-CO3 HDAC3 RABGGTB BRWD1 RSBN1 FUS MT-CO1 TSR1 KIF3B KIAA0513 AGAP1 INTS7 MT-ND6 GRTP1 PSAT1 TNFRSF12A HNRNPA2B1 INF2 MT-CYB ACTR1A KHDC4 KIAA1549L BCKDK MT-ATP8 HEATR1 BTF3L4 KIF1C SERBP1 PSMD3 GFOD1 PDSS1 HECTD4 AUTS2 PRR5L BRD9 ZNF24 ZNRF2 RBM3 CPSF6 MT-ND5 NABP1 MAP4K5 AHNAK SLC25A28 LMF1 DEGS1 PTP4A3 GMPS ATAD2B CHD8 NF1 ZZEF1 KANSL1 RPL11 DIDO1 MT-ND4 MAP3K9 ZNF778 OGDH TNRC6B H4C8 PAFAH1B2 ENSA WNK2 RILPL1 CTNND2 SP1 PFN1 DR1 SFPQ NFIC SRRM1 VMA21 MDM2 CDIP1 HNRNPF PIK3C2A HSP90AA1 ING5 PNMA8A L3MBTL3 CDH13 RFK KIFBP IL2RB ROBO1 CDK13 MAP3K4 CALR
